Source: Rummagene, which extracts columns of genes from supplementary tables. Genes are given as human symbols even where the study used another organism, and not in the table's order.

Genes (8): ACTB, ESRRA, TFAM, ATP5F1B, TFB1M, NDUFA9, NRF1, COX5A
Column: 13062_2026_876_MOESM5_ESM.pdf-6-Genes

Paper: PMC13555932
